Paper: PMC4570720
Source: Rummagene, which extracts columns of genes from supplementary tables. Genes are given as human symbols even where the study used another organism, and not in the table's order.

Column: 40246_2015_Article_44.nxml--Genes
Caption: regions that were reported in previous studies, and the results are listed in Table **8**  Potential driver genes reported in previous studies and corresponding RCNAs detected in this studyARID1ASKI.PRKCZMCL1SCN10APRCKIPDE4DAPCEYSMYBC6orf118, SYNE1EGFRCDK6METMYCCDKN2A, CDKN2BPTPRDTLR4ATMKRASARID2GATA6DMD
Genes (18): PDE4D DMD MCL1 MYB KRAS ATM GATA6 MYC CDK6 TLR4 SCN10A ARID1A MET EYS PTPRD ARID2 APC EGFR

Column: 40246_2015_44_MOESM1_ESM.xlsx-Amp_cancer_genes-Unnamed_3; 40246_2015_44_MOESM1_ESM.xlsx-Cancer_genes-Unnamed_4
Genes (16): KRAS ERBB2 CREB3L1 MYC CCND1 CDK6 MET TRRAP MYB EGFR KIF5B RECQL4 MDM2 NACA CCNE1 NFATC2
